Paper: PMC6365940
Source: Rummagene, which extracts columns of genes from supplementary tables. Genes are given as human symbols even where the study used another organism, and not in the table's order.

Column: main.nxml--Gene
Caption: System (Roche, Basel, Swiss). The primer sequences used in this study were shown in **Table 1**  The sequences of primers used in the studyNrf2Keap1HO-1NQO1PRDX1PRDX2PRDX3PRDX4SRXN1SOD2CATGCLCGCLMGSRGSTA2GSTA4GSTM2GSTM3AKR1B1AKR1B10AKR1C1AKR1C3ALDH1A1ALDH3A1ABCC1ABCC2ABCC3ABCC5IDH1ME1PGDGAPDH
Genes (30): ABCC1, ABCC2, ABCC3, ABCC5, AKR1B1, AKR1B10, AKR1C1, AKR1C3, ALDH1A1, ALDH3A1, CAT, GAPDH, GCLC, GCLM, GSR, GSTA2, GSTA4, GSTM2, GSTM3, HMOX1, IDH1, ME1, NQO1, PGD, PRDX1, PRDX2, PRDX3, PRDX4, SOD2, SRXN1
